Gene lists read by software from the paper's tables and supplementary files (Rummagene). Names were converted to human gene symbols, whatever the organism studied; row order is not kept.

Genes (200): ABCA1 ABCB8 ACAA2 ACADL ACADM ACADS ACLY ACO2 ACOX1 ADCY6 ADIG ADIPOQ ADIPOR2 AGPAT3 AIFM1 AK2 ALDH2 ALDOA ANGPT1 ANGPTL4 APLP2 APOE ARAF ARL4A ATL2 ATP1B3 ATP5PO BAZ2A BCKDHA BCL2L13 BCL6 C3 CAT CAVIN1 CAVIN2 CCNG2 CD151 CD302 CD36 CDKN2C CHCHD10 CHUK CIDEA CMBL CMPK1 COL15A1 COL4A1 COQ3 COQ5 COQ9 COX6A1 COX7B COX8A CPT2 CRAT CS CYC1 CYP4B1 DBT DDT DECR1 DGAT1 DHCR7 DHRS7 DHRS7B DLAT DLD DNAJB9 DNAJC15 DRAM2 ECH1 ECHS1 ELMOD3 ELOVL6 ENPP2 EPHX2 ESRRA ESYT1 ETFB FABP4 FAH FZD4 G3BP2 GADD45A GBE1 GHITM GPAM GPAT4 GPD2 GPHN GPX3 GPX4 GRPEL1 HADH HIBCH HSPB8 IDH1 IDH3A IDH3G IFNGR1 IMMT ITGA7 ITIH5 ITSN1 JAGN1 LAMA4 LEP LIFR LIPE LPCAT3 LPL LTC4S MAP4K3 MCCC1 MDH2 ME1 MGLL MGST3 MIGA2 MRAP MRPL15 MTARC2 MTCH2 MYLK NABP1 NDUFA5 NDUFAB1 NDUFB7 NDUFS3 NKIRAS1 NMT1 OMD ORM1 PDCD4 PEMT PEX14 PFKFB3 PFKL PGM1 PHLDB1 PHYH PIM3 PLIN2 POR PPARG PPM1B PPP1R15B PRDX3 PREB PTCD3 PTGER3 QDPR RAB34 REEP5 REEP6 RETN RETSAT RIOK3 RMDN3 RNF11 RREB1 RTN3 SAMM50 SCARB1 SCP2 SDHB SDHC SLC19A1 SLC1A5 SLC25A1 SLC25A10 SLC27A1 SLC5A6 SLC66A3 SNCG SOD1 SORBS1 SOWAHC SPARCL1 SQOR SSPN STAT5A STOM SUCLG1 SULT1A1 TALDO1 TANK TKT TOB1 TST UBC UBQLN1 UCK1 UCP2 UQCR10 UQCR11 UQCRC1 UQCRQ VEGFB YWHAG
Column: Table6.XLSX-Sheet1-Supplementary_Table_5_Fifty_Hallmark_gene_sets
Caption: Click here for additional data file

Genes (200): AARS1 ABCE1 ABI1 ACHE ACVR2A AKT1 APBB1 B2M BCAT1 BCL10 BCL3 BRCA1 C2 CAPG CARTPT CCL11 CCL13 CCL19 CCL2 CCL22 CCL4 CCL5 CCL7 CCND2 CCND3 CCR1 CCR2 CCR5 CD1D CD2 CD247 CD28 CD3D CD3E CD3G CD4 CD40 CD40LG CD47 CD7 CD74 CD79A CD80 CD86 CD8A CD8B CD96 CDKN2A CFP CRTAM CSF1 CSK CTSS CXCL13 CXCL9 CXCR3 DARS1 DEGS1 DYRK3 EGFR EIF3A EIF3D EIF3J EIF4G3 EIF5A ELANE ELF4 EREG ETS1 F2 F2R FAS FASLG FCGR2B FGR FLNA FYB1 GALNT1 GBP2 GCNT1 GLMN GPR65 GZMA GZMB HCLS1 HDAC9 HIF1A HLA-A HLA-DMA HLA-DMB HLA-DOA HLA-DOB HLA-DQA1 HLA-DRA HLA-E HLA-G ICAM1 ICOSLG IFNAR2 IFNG IFNGR1 IFNGR2 IGSF6 IKBKB IL10 IL11 IL12A IL12B IL12RB1 IL13 IL15 IL16 IL18 IL18RAP IL1B IL2 IL27RA IL2RA IL2RB IL2RG IL4 IL4R IL6 IL7 IL9 INHBA INHBB IRF4 IRF7 IRF8 ITGAL ITGB2 ITK JAK2 KLRD1 KRT1 LCK LCP2 LIF LTB LY75 LY86 LYN MAP3K7 MAP4K1 MBL2 MMP9 MRPL3 MTIF2 NCF4 NCK1 NCR1 NLRP3 NME1 NOS2 NPM1 PF4 PRF1 PRKCB PRKCG PSMB10 PTPN6 PTPRC RARS1 RIPK2 RPL39 RPL3L RPL9 RPS19 RPS3A RPS9 SIT1 SOCS1 SOCS5 SPI1 SRGN ST8SIA4 STAB1 STAT1 STAT4 TAP1 TAP2 TAPBP TGFB1 TGFB2 THY1 TIMP1 TLR1 TLR2 TLR3 TLR6 TNF TPD52 TRAF2 TRAT1 UBE2D1 UBE2N WARS1 WAS ZAP70
Column: Table6.XLSX-Sheet1-Unnamed_1
Caption: Click here for additional data file

Genes (100): ABCC4 ABHD2 ACSL3 ACTN1 ADAMTS1 ADRM1 AKAP12 AKT1 ALDH1A3 ANKH APPBP2 ARID5B AZGP1 B2M B4GALT1 BMPR1B CAMKK2 CCND1 CCND3 CDC14B CDK6 CENPN DBI DHCR24 DNAJB9 ELK4 ELL2 ELOVL5 FADS1 FKBP5 GNAI3 GPD1L GSR GUCY1A1 H1-0 HERC3 HMGCR HMGCS1 HOMER2 HPGD HSD17B14 IDI1 INPP4B INSIG1 IQGAP2 ITGAV KLK2 KLK3 KRT19 KRT8 LIFR LMAN1 MAF MAK MAP7 MERTK MYL12A NCOA4 NDRG1 NGLY1 NKX3-1 PA2G4 PDLIM5 PGM3 PIAS1 PLPP1 PMEPA1 PTK2B PTPN21 RAB4A RPS6KA3 RRP12 SAT1 SCD SEC24D SELENOP SGK1 SLC26A2 SLC38A2 SMS SORD SPCS3 SPDEF SRF SRP19 STEAP4 STK39 TMEM50A TMPRSS2 TNFAIP8 TPD52 TSC22D1 UAP1 UBE2I UBE2J1 VAPA XRCC5 XRCC6 ZBTB10 ZMIZ1
Column: Table6.XLSX-Sheet1-Unnamed_2
Caption: Click here for additional data file

Genes (36): APOH APP CCND2 COL3A1 COL5A2 CXCL6 FGFR1 FSTL1 ITGAV JAG1 JAG2 KCNJ8 LPL LRPAP1 LUM MSX1 NRP1 OLR1 PDGFA PF4 PGLYRP1 POSTN PRG2 PTK2 S100A4 SERPINA5 SLCO2A1 SPP1 STC1 THBD TIMP1 TNFRSF21 VAV2 VCAN VEGFA VTN
Column: Table6.XLSX-Sheet1-Unnamed_3
Caption: Click here for additional data file

Genes (200): ACTA1 ACTB ACTC1 ACTG1 ACTG2 ACTN1 ACTN2 ACTN3 ACTN4 ADAM15 ADAM23 ADAM9 ADAMTS5 ADRA1B AKT2 AKT3 ALOX15B AMH AMIGO1 AMIGO2 ARHGEF6 ARPC2 ATP1A3 B4GALT1 BAIAP2 BMP1 CADM2 CADM3 CALB2 CAP1 CD209 CD274 CD276 CD34 CD86 CD99 CDH1 CDH11 CDH15 CDH3 CDH4 CDH6 CDH8 CDK8 CDSN CERCAM CLDN11 CLDN14 CLDN15 CLDN18 CLDN19 CLDN4 CLDN5 CLDN6 CLDN7 CLDN8 CLDN9 CNN2 CNTN1 COL16A1 COL17A1 COL9A1 CRAT CRB3 CTNNA1 CTNND1 CX3CL1 DHX16 DLG1 DMP1 DSC1 DSC3 EGFR EPB41L2 EVL EXOC4 FBN1 FLNC FSCN1 FYB1 GAMT GNAI1 GNAI2 GRB7 GTF2F1 HADH HRAS ICAM1 ICAM2 ICAM4 ICAM5 IKBKG INPPL1 INSIG1 IRS1 ITGA10 ITGA2 ITGA3 ITGA9 ITGB1 ITGB4 JAM3 JUP KCNH2 KRT31 LAMA3 LAMB3 LAMC2 LAYN LDLRAP1 LIMA1 MADCAM1 MAP3K20 MAP4K2 MAPK11 MAPK13 MAPK14 MDK MMP2 MMP9 MPZL1 MPZL2 MSN MVD MYH10 MYH9 MYL12B MYL9 NECTIN1 NECTIN2 NECTIN3 NECTIN4 NEGR1 NEXN NF1 NF2 NFASC NHERF4 NLGN2 NLGN3 NRAP NRTN NRXN2 PALS1 PARD6G PARVA PBX2 PCDH1 PECAM1 PFN1 PIK3CB PIK3R3 PKD1 PLCG1 PPP2R2C PTEN PTK2 PTPRC RAC2 RASA1 RHOF RRAS RSU1 SDC3 SGCE SHC1 SHROOM2 SIRPA SKAP2 SLC30A3 SLIT2 SORBS3 SPEG SRC STX4 SYK SYMPK TAOK2 TGFBI THBS3 THY1 TIAL1 TJP1 TMEM8B TNFRSF11B TRAF1 TRO TSC1 TSPAN4 TUBG1 VASP VAV2 VCAM1 VCAN VCL VWF WASL WNK4 YWHAH ZYX
Column: Table6.XLSX-Sheet1-Unnamed_4
Caption: Click here for additional data file

Genes (44): ADAM10 ADIPOR2 AFAP1L2 AKAP7 APP ATP6V0A4 ATP8B1 B4GALT1 BRCA1 CD160 CROCC CRYBG1 CX3CL1 DCBLD2 EFNA5 EPHB4 FLOT2 GAS1 GATA3 GHRL GSTM3 HSPB1 IL2RB IL2RG LYN LYPD3 MAL MDGA1 NCOA6 NTNG1 PCSK9 PKHD1 PLAUR RHCG RTN4RL1 SCUBE1 SHROOM2 SLC22A12 SLC2A4 SLC34A3 SRPX SULF2 THY1 TMEM8B
Column: Table6.XLSX-Sheet1-Unnamed_5
Caption: Click here for additional data file

Genes (161): ADD1 AIFM3 ANKH ANXA1 APP ATF3 AVPR1A BAX BCAP31 BCL10 BCL2L1 BCL2L10 BCL2L11 BCL2L2 BGN BID BIK BIRC3 BMF BMP2 BNIP3L BRCA1 BTG2 BTG3 CASP1 CASP2 CASP3 CASP4 CASP6 CASP7 CASP8 CASP9 CAV1 CCNA1 CCND1 CCND2 CD14 CD2 CD38 CD44 CD69 CDC25B CDK2 CDKN1A CDKN1B CFLAR CLU CREBBP CTH CTNNB1 CYLD DAP DAP3 DCN DDIT3 DFFA DIABLO DNAJA1 DNAJC3 DNM1L DPYD EBP EGR3 EMP1 ENO2 ERBB2 ERBB3 EREG ETF1 F2 F2R FAS FASLG FDXR FEZ1 GADD45A GADD45B GCH1 GNA15 GPX1 GPX3 GPX4 GSN GSR GSTM1 GUCY2D H1-0 HGF HMGB2 HMOX1 HSPB1 IER3 IFITM3 IFNB1 IFNGR1 IGF2R IGFBP6 IL18 IL1A IL1B IL6 IRF1 ISG20 JUN KRT18 LEF1 LGALS3 LMNA LUM MADD MCL1 MGMT MMP2 NEDD9 NEFH PAK1 PDCD4 PDGFRB PEA15 PLAT PLCB2 PLPPR4 PMAIP1 PPP2R5B PPP3R1 PPT1 PRF1 PSEN1 PSEN2 PTK2 RARA RELA RETSAT RHOB RHOT2 RNASEL ROCK1 SAT1 SATB1 SC5D SLC20A1 SMAD7 SOD1 SOD2 SPTAN1 SQSTM1 TAP1 TGFB2 TGFBR3 TIMP1 TIMP2 TIMP3 TNF TNFRSF12A TNFSF10 TOP2A TSPO TXNIP VDAC2 WEE1 XIAP
Column: Table6.XLSX-Sheet1-Unnamed_6
Caption: Click here for additional data file

Genes (112): ABCA1 ABCA2 ABCA3 ABCA4 ABCA5 ABCA6 ABCA8 ABCA9 ABCD1 ABCD2 ABCD3 ABCG4 ABCG8 ACSL1 ACSL5 AGXT AKR1D1 ALDH1A1 ALDH8A1 ALDH9A1 AMACR APOA1 AQP9 AR ATXN1 BBOX1 BCAR3 BMP6 CAT CH25H CROT CYP27A1 CYP39A1 CYP46A1 CYP7A1 CYP7B1 CYP8B1 DHCR24 DIO1 DIO2 EFHC1 EPHX2 FADS1 FADS2 FDXR GC GCLM GNMT GNPAT GSTK1 HACL1 HAO1 HSD17B11 HSD17B4 HSD17B6 HSD3B1 HSD3B7 IDH1 IDH2 IDI1 ISOC1 KLF1 LCK LIPE LONP2 MLYCD NEDD4 NPC1 NR0B2 NR1H4 NR1I2 NR3C2 NUDT12 OPTN PAOX PECR PEX1 PEX11A PEX11G PEX12 PEX13 PEX16 PEX19 PEX26 PEX6 PEX7 PFKM PHYH PIPOX PNPLA8 PRDX5 PXMP2 RBP1 RETSAT RXRA RXRG SCP2 SERPINA6 SLC23A1 SLC23A2 SLC27A2 SLC27A5 SLC29A1 SLC35B2 SLC67A1 SLCO1A2 SOAT2 SOD1 SULT1B1 SULT2B1 TFCP2L1 TTR
Column: Table6.XLSX-Sheet1-Unnamed_7
Caption: Click here for additional data file

Genes (74): ABCA2 ACAT2 ACSS2 ACTG1 ADH4 ALCAM ALDOC ANTXR2 ANXA13 ANXA5 ATF3 ATF5 ATXN2 AVPR1A CBS CD9 CHKA CLU CPEB2 CTNNB1 CXCL16 CYP51A1 DHCR7 EBP ECH1 ERRFI1 ETHE1 FABP5 FADS2 FASN FBXO6 FDFT1 FDPS GLDC GNAI1 GPX8 GSTM2 GUSB HMGCR HMGCS1 HSD17B7 IDI1 JAG1 LDLR LGALS3 LGMN LPL LSS MAL2 MVD MVK NFIL3 NIBAN1 NSDHL PCYT2 PDK3 PLAUR PLSCR1 PMVK PNRC1 PPARG S100A11 SC5D SCD SEMA3B SQLE SREBF2 STARD4 STX5 TM7SF2 TMEM97 TNFRSF12A TP53INP1 TRIB3
Column: Table6.XLSX-Sheet1-Unnamed_8
Caption: Click here for additional data file

Genes (138): A2M ACOX2 ADAM9 ANG ANXA1 APOA1 APOC1 APOC2 APOC3 ARF4 BMP1 C1QA C1R C1S C2 C3 C8A C8B C8G C9 CAPN2 CAPN5 CASP9 CD9 CFB CFD CFH CFI CLU COMP CPB2 CPN1 CPQ CRIP2 CSRP1 CTSB CTSE CTSH CTSK CTSO CTSV DCT DPP4 DUSP14 DUSP6 F10 F11 F12 F13B F2 F2RL2 F3 F8 F9 FBN1 FGA FGG FN1 FURIN FYN GDA GNB2 GNG12 GP1BA GP9 GSN HMGCS2 HNF4A HPN HRG HTRA1 ISCU ITGA2 ITGB3 ITIH1 KLF7 KLK8 KLKB1 LAMP2 LEFTY2 LGMN LRP1 LTA4H MAFF MASP2 MBL2 MEP1A MMP1 MMP10 MMP11 MMP14 MMP15 MMP2 MMP3 MMP7 MMP8 MMP9 MSRB2 MST1 OLR1 P2RY1 PDGFB PECAM1 PEF1 PF4 PLAT PLAU PLEK PLG PREP PROC PROS1 PROZ PRSS23 RABIF RAC1 RAPGEF3 RGN S100A1 S100A13 SERPINA1 SERPINB2 SERPINC1 SERPINE1 SERPING1 SH2B2 SIRT2 SPARC TF TFPI2 THBD THBS1 TIMP1 TIMP3 TMPRSS6 USP11 VWF WDR1
Column: Table6.XLSX-Sheet1-Unnamed_9
Caption: Click here for additional data file

Genes (200): ACTN2 ADAM9 ADRA2B AKAP10 ANG ANXA5 APOA4 APOBEC3F APOBEC3G APOC1 ATOX1 BRPF3 C1QA C1QC C1R C1S C2 C3 C4BPB C9 CA2 CALM1 CALM3 CASP1 CASP10 CASP3 CASP4 CASP5 CASP7 CASP9 CBLB CCL5 CD36 CD40LG CD46 CD55 CD59 CDA CDH13 CDK5R1 CEBPB CFB CFH CLU COL4A2 CP CPM CPQ CR1 CR2 CSRP1 CTSB CTSC CTSD CTSH CTSL CTSO CTSS CTSV CXCL1 DGKG DGKH DOCK10 DOCK4 DOCK9 DPP4 DUSP5 DUSP6 DYRK2 EHD1 ERAP2 F10 F2 F3 F5 F7 F8 FCER1G FCN1 FDX1 FN1 FYN GATA3 GCA GMFB GNAI2 GNAI3 GNB2 GNB4 GNG2 GNGT2 GP1BA GP9 GPD2 GRB2 GZMA GZMB GZMK HNF4A HPCAL4 HSPA1A HSPA5 IL6 IRF1 IRF2 IRF7 ITGAM ITIH1 JAK2 KCNIP2 KCNIP3 KIF2A KLK1 KLKB1 KYNU L3MBTL4 LAMP2 LAP3 LCK LCP2 LGALS3 LGMN LIPA LRP1 LTA4H LTF LYN MAFF ME1 MMP12 MMP13 MMP14 MMP15 MMP8 MSRB1 MT3 NOTCH4 OLR1 PCLO PCSK9 PDGFB PDP1 PFN1 PHEX PIK3CA PIK3CG PIK3R5 PIM1 PLA2G4A PLA2G7 PLAT PLAUR PLEK PLG PLSCR1 PPP2CB PPP4C PRCP PRDM4 PREP PRKCD PRSS3 PRSS36 PSEN1 PSMB9 RABIF RAF1 RASGRP1 RBSN RCE1 RHOG RNF4 S100A12 S100A13 S100A9 SCG3 SERPINA1 SERPINB2 SERPINC1 SERPINE1 SERPING1 SH2B3 SIRT6 SPOCK2 SRC STX4 TFPI2 TIMP1 TIMP2 TMPRSS6 TNFAIP3 USP14 USP15 USP16 USP8 VCPIP1 WAS XPNPEP1 ZEB1 ZFPM2
Column: Table6.XLSX-Sheet1-Unnamed_10
Caption: Click here for additional data file

Genes (150): AAAS ADA ADCY6 ADRM1 AGO4 AK1 AK3 ALYREF APRT ARL6IP1 BCAM BCAP31 BOLA2 BRF2 CANT1 CCNO CDA CETN2 CLP1 CMPK2 COX17 CSTF3 DAD1 DCTN4 DDB1 DDB2 DGCR8 DGUOK DUT EDF1 EIF1B ELL ELOA ERCC1 ERCC2 ERCC3 ERCC4 ERCC5 ERCC8 FEN1 GMPR2 GPX4 GSDME GTF2A2 GTF2B GTF2F1 GTF2H1 GTF2H3 GTF2H5 GTF3C5 GUK1 HCLS1 HPRT1 IMPDH2 ITPA LIG1 MPC2 MPG MRPL40 NCBP2 NELFB NELFCD NELFE NFX1 NME1 NME3 NME4 NPR2 NT5C NT5C3A NUDT21 NUDT9 PCNA PDE4B PDE6G PNP POLA1 POLA2 POLB POLD1 POLD3 POLD4 POLE4 POLH POLL POLR1C POLR1D POLR1H POLR2A POLR2C POLR2D POLR2E POLR2F POLR2G POLR2H POLR2I POLR2J POLR2K POLR3C POLR3GL POM121 PRIM1 RAD51 RAD52 RAE1 RALA RBX1 REV3L RFC2 RFC3 RFC4 RFC5 RNMT RPA2 RPA3 RRM2B SAC3D1 SDCBP SEC61A1 SF3A3 SMAD5 SNAPC4 SNAPC5 SRSF6 SSRP1 STX3 SUPT4H1 SUPT5H SURF1 TAF10 TAF12 TAF13 TAF1C TAF6 TAF9 TARBP2 TK2 TMED2 TP53 TSG101 TYMS UMPS UPF3B USP11 VPS28 VPS37B VPS37D XPC ZNF707 ZWINT
Column: Table6.XLSX-Sheet1-Unnamed_11
Caption: Click here for additional data file

Genes (200): AK2 ANP32E ASF1A ASF1B ATAD2 AURKA AURKB BARD1 BIRC5 BRCA1 BRCA2 BRMS1L BUB1B CBX5 CCNB2 CCNE1 CCP110 CDC20 CDC25A CDC25B CDCA3 CDCA8 CDK1 CDK4 CDKN1A CDKN1B CDKN2A CDKN2C CDKN3 CENPE CENPM CHEK1 CHEK2 CIT CKS1B CKS2 CNOT9 CSE1L CTCF CTPS1 DCK DCLRE1B DCTPP1 DDX39A DEK DEPDC1 DIAPH3 DLGAP5 DNMT1 DONSON DSCC1 DUT E2F8 EED EIF2S1 ESPL1 EXOSC8 EZH2 FASTKD4 GINS1 GINS3 GINS4 GSPT1 H2AX H2AZ1 HELLS HMGA1 HMGB2 HMGB3 HMMR HNRNPD HUS1 ILF3 ING3 IPO7 JPT1 KIF18B KIF22 KIF2C KIF4A KPNA2 LBR LIG1 LMNB1 LUC7L3 LYAR MAD2L1 MCM2 MCM3 MCM4 MCM5 MCM6 MCM7 MELK MKI67 MLH1 MMS22L MRE11 MSH2 MTHFD2 MXD3 MYBL2 MYC NAA38 NAP1L1 NASP NBN NCAPD2 NME1 NOLC1 NOP56 NUDT21 NUP107 NUP153 NUP205 ORC2 ORC6 PA2G4 PAICS PAN2 PCNA PDS5B PHF5A PLK1 PLK4 PMS2 PNN POLA2 POLD1 POLD2 POLD3 POLE POLE4 POP7 PPM1D PPP1R8 PRDX4 PRIM2 PRKDC PRPS1 PSIP1 PSMC3IP PTTG1 RACGAP1 RAD1 RAD21 RAD50 RAD51AP1 RAD51C RAN RANBP1 RBBP7 RFC1 RFC2 RFC3 RNASEH2A RPA1 RPA2 RPA3 RRM2 SHMT1 SLBP SMC1A SMC3 SMC4 SMC6 SNRPB SPAG5 SPC24 SPC25 SRSF1 SRSF2 SSRP1 STAG1 STMN1 SUV39H1 SYNCRIP TACC3 TCF19 TFRC TIMELESS TIPIN TK1 TMPO TOP2A TP53 TRA2B TRIP13 TUBB TUBG1 UBE2S UBE2T UBR7 UNG USP1 WDR90 WEE1 XPO1 XRCC6 ZW10
Column: Table6.XLSX-Sheet1-Unnamed_12
Caption: Click here for additional data file

Genes (200): ABI3BP ACTA2 ADAM12 ANPEP APLP1 AREG BASP1 BDNF BGN BMP1 CADM1 CALD1 CALU CAP2 CAPG CCN1 CCN2 CD44 CD59 CDH11 CDH2 CDH6 COL11A1 COL12A1 COL16A1 COL1A1 COL1A2 COL3A1 COL4A1 COL4A2 COL5A1 COL5A2 COL5A3 COL6A2 COL6A3 COL7A1 COL8A2 COLGALT1 COMP COPA CRLF1 CTHRC1 CXCL1 CXCL12 CXCL6 CXCL8 DAB2 DCN DKK1 DPYSL3 DST ECM1 ECM2 EDIL3 EFEMP2 ELN EMP3 ENO2 FAP FAS FBLN1 FBLN2 FBLN5 FBN1 FBN2 FERMT2 FGF2 FLNA FMOD FN1 FOXC2 FSTL1 FSTL3 FUCA1 FZD8 GADD45A GADD45B GAS1 GEM GJA1 GLIPR1 GPC1 GPX7 GREM1 HTRA1 ID2 IGFBP2 IGFBP3 IGFBP4 IL15 IL32 IL6 INHBA ITGA2 ITGA5 ITGAV ITGB1 ITGB3 ITGB5 JUN LAMA1 LAMA2 LAMA3 LAMC1 LAMC2 LGALS1 LOX LOXL1 LOXL2 LRP1 LRRC15 LUM MAGEE1 MATN2 MATN3 MCM7 MEST MFAP5 MGP MMP1 MMP14 MMP2 MMP3 MSX1 MXRA5 MYL9 MYLK NID2 NNMT NOTCH2 NT5E NTM OXTR P3H1 PCOLCE PCOLCE2 PDGFRB PDLIM4 PFN2 PLAUR PLOD1 PLOD2 PLOD3 PMEPA1 PMP22 POSTN PPIB PRRX1 PRSS2 PTHLH PTX3 PVR QSOX1 RGS4 RHOB SAT1 SCG2 SDC1 SDC4 SERPINE1 SERPINE2 SERPINH1 SFRP1 SFRP4 SGCB SGCD SGCG SLC6A8 SLIT2 SLIT3 SNAI2 SNTB1 SPARC SPOCK1 SPP1 TAGLN TFPI2 TGFB1 TGFBI TGFBR3 TGM2 THBS1 THBS2 THY1 TIMP1 TIMP3 TNC TNFAIP3 TNFRSF11B TNFRSF12A TPM1 TPM2 TPM4 VCAM1 VCAN VEGFA VEGFC VIM WIPF1 WNT5A
Column: Table6.XLSX-Sheet1-Unnamed_13
Caption: Click here for additional data file

Genes (200): ABAT ABCA3 ABHD2 ABLIM1 ADCY1 ADCY9 ADD3 AFF1 AKAP1 ALDH3B1 AMFR ANXA9 AQP3 AR AREG ARL3 ASB13 B4GALT1 BAG1 BCL11B BCL2 BHLHE40 BLVRB CA12 CALB2 CALCR CANT1 CBFA2T3 CCN5 CCND1 CD44 CELSR1 CELSR2 CHPT1 CISH CLDN7 CLIC3 CXCL12 CYP26B1 DEPTOR DHCR7 DHRS2 DHRS3 DLC1 DYNLT3 EEIG1 EGR3 ELF1 ELF3 ELOVL2 ELOVL5 ENDOD1 ESRP2 FARP1 FASN FCMR FDFT1 FHL2 FKBP4 FKBP5 FLNB FOS FOXC1 FRK GAB2 GFRA1 GJA1 GLA GREB1 HES1 HR HSPB8 IGF1R IGFBP4 IL17RB IL6ST INHBB INPP5F ISG20L2 ITPK1 JAK2 KAZN KCNK15 KCNK5 KDM4B KLF10 KLF4 KLK10 KRT13 KRT15 KRT18 KRT19 KRT8 LAD1 LRIG1 MAPT MAST4 MED13L MED24 MICB MINDY1 MLPH MPPED2 MREG MSMB MUC1 MYB MYBBP1A MYBL1 MYC MYOF NADSYN1 NAV2 NBL1 NCOR2 NHERF1 NPY1R NRIP1 NXT1 OLFM1 OLFML3 OPN3 OVOL2 P2RY2 PAPSS2 PDLIM3 PDZK1 PEX11A PGR PLAAT3 PMAIP1 PODXL PPIF PRSS23 PTGES RAB17 RAB31 RAPGEFL1 RARA RASGRP1 RBBP8 REEP1 RET RETREG1 RHOBTB3 RHOD RPS6KA2 RRP12 SCARB1 SCNN1A SEC14L2 SEMA3B SFN SH3BP5 SIAH2 SLC16A1 SLC19A2 SLC1A1 SLC1A4 SLC22A5 SLC24A3 SLC26A2 SLC27A2 SLC2A1 SLC37A1 SLC39A6 SLC7A2 SLC7A5 SNX24 SOX3 STC2 SULT2B1 SVIL SYBU SYNGR1 SYT12 TBC1D30 TFAP2C TFF1 TFF3 TGIF2 TGM2 THSD4 TIAM1 TIPARP TJP3 TMEM164 TMPRSS3 TOB1 TPBG TPD52L1 TSKU TTC39A TUBB2B UGCG UNC119 WFS1 WWC1 XBP1 ZNF185
Column: Table6.XLSX-Sheet1-Unnamed_14
Caption: Click here for additional data file

Genes (200): ABCA3 ABHD2 ACOX2 ADD3 AFF1 AGR2 ALDH3A2 ALDH3B1 AMFR ANXA9 AREG ARL3 ASCL1 ASS1 ATP2B4 BAG1 BATF BCL2 BLVRB BTG3 CA12 CA2 CACNA2D2 CALCR CAV1 CCN5 CCNA1 CCND1 CD44 CD9 CDC20 CDC6 CDH1 CELSR2 CHPT1 CHST8 CISH CKB CLIC3 COX6C CPE CXCL12 CXCL14 CYP26B1 CYP4F11 DCXR DHCR7 DHRS2 DLG5 DNAJC1 DNAJC12 DUSP2 DYNLT3 EEIG1 EGR3 ELOVL5 EMP2 ETFB FABP5 FARP1 FDFT1 FGFR3 FKBP4 FKBP5 FLNB FOS FOXC1 FRK GAL GALE GFUS GINS2 GJB3 GLA GPER1 HMGCS2 HOMER2 HPRT1 HR HSPA4L HSPB8 ID2 IDH2 IGFBP4 IGSF1 IL17RB IL6ST IMPA2 ISG20 ITPK1 JAK1 JAK2 KCNK5 KIF20A KLF4 KLK10 KLK11 KRT13 KRT19 LAMC2 LARGE1 LLGL2 LSR LTF MAPK13 MAPT MDK MEST METTL3 MICB MOCS2 MYB MYOF NAB2 NBL1 NCOR2 NHERF1 NMU NPY1R NRIP1 NXT1 OLFM1 OPN3 OVOL2 PAPSS2 PCP4 PDCD4 PDLIM3 PDZK1 PERP PGR PKP3 PLAAT3 PLAC1 PLK4 PLXNB1 PPIF PRKAR2B PRLR PRSS23 PTGER3 PTGES PTPN6 RAB31 RABEP1 RAPGEFL1 RBBP8 RET RNASEH2A RPS6KA2 S100A9 SCARB1 SCNN1A SCUBE2 SEMA3B SERPINA1 SERPINA3 SERPINA5 SFN SGK1 SIAH2 SLC16A1 SLC1A4 SLC22A5 SLC24A3 SLC26A2 SLC27A2 SLC29A1 SLC2A8 SLC7A5 SNX10 SORD SOX3 ST14 ST6GALNAC2 STIL SULT2B1 TFAP2C TFF1 TFF3 TFPI2 TH TIAM1 TJP3 TMPRSS3 TNNC1 TOB1 TOP2A TPBG TPD52L1 TPSAB1 TRIM29 TSPAN13 TST UGDH UNC13B WFS1 XBP1 XRCC3 ZFP36
Column: Table6.XLSX-Sheet1-Unnamed_15
Caption: Click here for additional data file

Genes (157): AADAT ACAA1 ACAA2 ACADL ACADM ACADS ACADVL ACAT2 ACO2 ACOT2 ACOT8 ACOX1 ACSL1 ACSL4 ACSL5 ACSM3 ACSS1 ADH1C ADH7 ADIPOR2 ADSL ALAD ALDH1A1 ALDH3A1 ALDH3A2 ALDH9A1 ALDOA AOC3 APEX1 AQP7 AUH BCKDHB BLVRA BMPR1B BPHL CA2 CA4 CA6 CBR1 CBR3 CD1D CD36 CEL CIDEA CPOX CPT1A CPT2 CRAT CRYZ CYP1A1 CYP4A11 CYP4A22 D2HGDH DECR1 DHCR24 DLD DLST ECH1 ECHS1 ECI1 ECI2 EHHADH ELOVL5 ENO2 ENO3 EPHX1 ERP29 ETFDH FABP1 FABP2 FASN FH FMO1 G0S2 GABARAPL1 GAD2 GAPDHS GCDH GLUL GPD1 GPD2 GRHPR GSTZ1 H2AZ1 HADH HADHB HAO2 HCCS HIBCH HMGCL HMGCS1 HMGCS2 HPGD HSD17B10 HSD17B11 HSD17B4 HSD17B7 HSDL2 HSP90AA1 HSPH1 IDH1 IDH3B IDH3G IDI1 IL4I1 INMT KMT5A LDHA LGALS1 LTC4S MAOA MCEE MDH1 MDH2 ME1 METAP1 MGLL MIF MIX23 MLYCD NBN NCAPH2 NSDHL NTHL1 ODC1 OSTC PCBD1 PDHA1 PDHB PPARA PRDX6 PSME1 PTPRG PTS RAP1GDS1 RDH11 RDH16 REEP6 RETSAT S100A10 SDHA SDHC SDHD SERINC1 SLC22A5 SMS SUCLA2 SUCLG1 SUCLG2 TDO2 TP53INP2 UBE2L6 UGDH UROD UROS VNN1 YWHAH
Column: Table6.XLSX-Sheet1-Unnamed_16
Caption: Click here for additional data file

Genes (199): ABL1 AMD1 ARID4A ATF5 ATRX AURKA AURKB BARD1 BCL3 BIRC5 BRCA2 BUB1 BUB3 CASP8AP2 CBX1 CCNA2 CCNB2 CCND1 CCNF CCNT1 CDC20 CDC25A CDC25B CDC27 CDC45 CDC6 CDC7 CDK1 CDK4 CDKN1B CDKN2C CDKN3 CENPA CENPE CENPF CHAF1A CHEK1 CHMP1A CKS1B CKS2 CTCF CUL1 CUL3 CUL4A CUL5 DBF4 DDX39A DKC1 DMD DR1 DTYMK E2F1 E2F2 E2F3 E2F4 EFNA5 EGF ESPL1 EWSR1 EXO1 EZH2 FANCC FBXO5 FOXN3 G3BP1 GINS2 GSPT1 H2AX H2AZ1 H2AZ2 H2BC12 HIF1A HIRA HMGA1 HMGB3 HMGN2 HMMR HNRNPD HNRNPU HOXC10 HSPA8 HUS1 ILF3 INCENP JPT1 KATNA1 KIF11 KIF15 KIF20B KIF22 KIF23 KIF2C KIF4A KIF5B KMT5A KNL1 KPNA2 KPNB1 LBR LIG3 LMNB1 MAD2L1 MAP3K20 MAPK14 MARCKS MCM2 MCM3 MCM5 MCM6 MEIS1 MEIS2 MKI67 MNAT1 MT2A MTF2 MYBL2 MYC NASP NDC80 NEK2 NOLC1 NOTCH2 NSD2 NUCLEOLIN NUMA1 NUP50 NUP98 NUSAP1 ODC1 ODF2 ORC5 ORC6 PAFAH1B1 PBK PDS5B PLK1 PLK4 PML POLA2 POLE POLQ PRC1 PRIM2 PRMT5 PRP4K PTTG1 PURA RACGAP1 RAD21 RAD23B RAD54L RASAL2 RBL1 RBM14 RPA2 RPS6KA5 SAP30 SFPQ SLC12A2 SLC38A1 SLC7A1 SLC7A5 SMAD3 SMARCC1 SMC1A SMC2 SMC4 SNRPD1 SQLE SRSF1 SRSF10 SRSF2 SS18 STAG1 STIL STMN1 SUV39H1 SYNCRIP TACC3 TENT4A TFDP1 TGFB1 TLE3 TMPO TNPO2 TOP1 TOP2A TPX2 TRA2B TRAIP TROAP TTK UBE2C UBE2S UCK2 UPF1 WRN XPO1 YTHDC1
Column: Table6.XLSX-Sheet1-Unnamed_17
Caption: Click here for additional data file

Genes (200): ABCB6 ADORA2B AGL AGRN AK3 AK4 AKR1A1 ALDH7A1 ALDH9A1 ALDOA ALDOB ALG1 ANG ANGPTL4 ANKZF1 ARPP19 ARTN AURKA B3GALT6 B3GAT1 B3GAT3 B3GNT3 B4GALT1 B4GALT2 B4GALT4 B4GALT7 BIK BPNT1 CACNA1H CAPN5 CASP6 CD44 CDK1 CENPA CHPF CHPF2 CHST1 CHST12 CHST2 CHST4 CHST6 CITED2 CLDN3 CLDN9 CLN6 COG2 COL5A1 COPB2 CTH CXCR4 CYB5A DCN DDIT4 DEPDC1 DLD DPYSL4 DSC2 ECD EFNA3 EGFR EGLN3 ELF3 ENO1 ENO2 ERO1A EXT1 EXT2 FAM162A FBP2 FKBP4 FUT8 G6PD GAL3ST1 GALE GALK1 GALK2 GAPDHS GCLC GFPT1 GFUS GLCE GLRX GMPPA GMPPB GNE GNPDA1 GOT1 GOT2 GPC1 GPC3 GPC4 GPR87 GUSB GYS1 GYS2 HAX1 HDLBP HK2 HMMR HOMER1 HS2ST1 HS6ST2 HSPA5 IDH1 IDUA IER3 IGFBP3 IL13RA1 IRS2 ISG20 KDELR3 KIF20A KIF2A LCT LDHA LDHC LHPP LHX9 MDH1 MDH2 ME1 ME2 MED24 MERTK MET MIF MIOX MPI MXI1 NANP NASP NDST3 NDUFV3 NOL3 NSDHL NT5E P4HA1 P4HA2 PAM PAXIP1 PC PDK3 PFKFB1 PFKP PGAM1 PGAM2 PGK1 PGLS PGM2 PHKA2 PKM PKP2 PLOD1 PLOD2 PMM2 POLR3K PPFIA4 PPIA PPP2CB PRPS1 PSMC4 PYGB PYGL QSOX1 RARS1 RBCK1 RPE RRAGD SAP30 SDC1 SDC2 SDC3 SDHC SLC16A3 SLC25A10 SLC25A13 SLC35A3 SLC37A4 SOD1 SOX9 SPAG4 SRD5A3 STC1 STC2 STMN1 TALDO1 TFF3 TGFA TGFBI TKTL1 TPBG TPI1 TPST1 TXN UGP2 VCAN VEGFA VLDLR XYLT2 ZNF292
Column: Table6.XLSX-Sheet1-Unnamed_18
Caption: Click here for additional data file

Genes (36): ACHE ADGRG1 AMOT CDK5R1 CDK6 CELSR1 CNTFR CRMP1 DPYSL2 ETS2 GLI1 HEY1 HEY2 L1CAM LDB1 MYH9 NF1 NKX6-1 NRCAM NRP1 NRP2 OPHN1 PLG PML PTCH1 RASA1 RTN1 SCG2 SHH SLIT1 THY1 TLE1 TLE3 UNC5C VEGFA VLDLR
Column: Table6.XLSX-Sheet1-Unnamed_19
Caption: Click here for additional data file

Genes (198): ABCB6 ABCG2 ACKR1 ACP5 ACSL6 ADD1 ADD2 ADIPOR1 AGPAT4 AHSP ALAD ALAS2 ALDH1L1 ALDH6A1 ANK1 AQP3 ARHGEF12 ARL2BP ASNS ATG4A ATP6V0A1 BACH1 BCAM BLVRA BLVRB BMP2K BNIP3L BPGM BSG BTG2 BTRC C3 CA1 CA2 CAST CAT CCDC28A CCND3 CDC27 CDR2 CIRSR CLCN3 CLIC2 CPOX CTNS CTSB CTSE DAAM1 DCAF10 DCAF11 DCUN1D1 DMTN E2F2 EIF2AK1 ELL2 ENDOD1 EPB41 EPB42 EPOR ERMAP EZH1 FBXO34 FBXO7 FBXO9 FECH FN3K FOXJ2 FOXO3 FTCD GAPVD1 GATA1 GCLC GCLM GDE1 GLRX5 GMPS GYPA GYPB GYPC GYPE H1-0 H4C3 HAGH HBB HBD HBQ1 HBZ HDGF HEBP1 HMBS HTATIP2 HTRA2 ICAM4 IGSF3 ISCA1 KAT2B KDM7A KEL KHNYN KLF1 KLF3 LAMP2 LMO2 LPIN2 LRP10 MAP2K3 MARCHF2 MARCHF8 MARK3 MBOAT2 MFHAS1 MGST3 MINPP1 MKRN1 MOCOS MOSPD1 MPP1 MXI1 MYL4 NARF NCOA4 NEK7 NFE2 NFE2L1 NNT NR3C1 NUDT4 OPTN OSBP2 P4HA2 PC PDZK1IP1 PGLS PICALM PIGQ PPOX PPP2R5B PRDX2 PSMD9 RAD23A RANBP10 RAP1GAP RBM38 RBM5 RCL1 RHAG RHCE RHD RIOK3 RNF123 RNF19A SDCBP SEC14L1 SELENBP1 SIDT2 SLC10A3 SLC11A2 SLC22A4 SLC25A37 SLC25A38 SLC2A1 SLC30A1 SLC30A10 SLC4A1 SLC66A2 SLC6A8 SLC6A9 SLC7A11 SMOX SNCA SPTA1 SPTB SYNJ1 TAL1 TCEA1 TENT5C TFDP2 TFRC TMCC2 TMEM9B TNRC6B TNS1 TOP1 TRAK2 TRIM10 TRIM58 TSPAN5 TSPO2 TYR UBAC1 UCP2 UROD UROS USP15 VEZF1 XK XPO7 YPEL5
Column: Table6.XLSX-Sheet1-Unnamed_20
Caption: Click here for additional data file

Genes (200): ACKR3 ADM ADORA2B AK4 AKAP12 ALDOA ALDOB ALDOC AMPD3 ANGPTL4 ANKZF1 ANXA2 ATF3 ATP7A B3GALT6 B4GALNT2 BCAN BCL2 BGN BHLHE40 BNIP3L BRS3 BTG1 CA12 CASP6 CAV1 CAVIN1 CAVIN3 CCN1 CCN2 CCN5 CCNG2 CDKN1A CDKN1B CDKN1C CHST2 CHST3 CITED2 COL5A1 CP CSRP2 CXCR4 DCN DDIT3 DDIT4 DPYSL4 DTNA DUSP1 EDN2 EFNA1 EFNA3 EGFR ENO1 ENO2 ENO3 ERO1A ERRFI1 ETS1 EXT1 F3 FAM162A FBP1 FOS FOSL2 FOXO3 GAA GALK1 GAPDH GAPDHS GBE1 GCK GCNT2 GLRX GPC1 GPC3 GPC4 GPI GRHPR GYS1 HACL2 HAS1 HDLBP HEXA HK1 HK2 HMOX1 HOXB9 HS3ST1 HSPA5 IDS IER3 IGFBP1 IGFBP3 IL6 INHA IRS2 ISG20 JMJD6 JUN KDELR3 KDM3A KIF5A KLF6 KLF7 KLHL24 LALBA LARGE1 LDHA LDHC LOX LXN MAFF MAP3K1 MIF MT1E MT2A MXI1 MYH9 NAGK NCAN NDRG1 NDST1 NDST2 NEDD4L NFIL3 NOCT NR3C1 P4HA1 P4HA2 PAM PCK1 PDGFB PDK1 PDK3 PFKFB3 PFKL PFKP PGAM2 PGF PGK1 PGM1 PGM2 PHKG1 PIM1 PKLR PKP1 PLAC8 PLAUR PLIN2 PNRC1 PPARGC1A PPFIA4 PPP1R15A PPP1R3C PRDX5 PRKCA PYGM RBPJ RORA RRAGD S100A4 SAP30 SCARB1 SDC2 SDC3 SDC4 SELENBP1 SERPINE1 SIAH2 SLC25A1 SLC2A1 SLC2A3 SLC2A5 SLC37A4 SLC6A6 SRPX STBD1 STC1 STC2 SULT2B1 TES TGFB3 TGFBI TGM2 TIPARP TKTL1 TMEM45A TNFAIP3 TPBG TPD52 TPI1 TPST2 UGP2 VEGFA VHL VLDLR WSB1 XPNPEP1 ZFP36 ZNF292
Column: Table6.XLSX-Sheet1-Unnamed_21
Caption: Click here for additional data file

Genes (199): ABCB1 ADAM19 AGER AHCY AHNAK AHR ALCAM AMACR ANXA4 APLP1 ARL4A BATF BATF3 BCL2 BCL2L1 BHLHE40 BMP2 BMPR2 CA2 CAPG CAPN3 CASP3 CCND2 CCND3 CCNE1 CCR4 CD44 CD48 CD79B CD81 CD83 CD86 CDC42SE2 CDC6 CDCP1 CDKN1C CISH CKAP4 COCH COL6A1 CSF1 CSF2 CST7 CTLA4 CTSZ CXCL10 CYFIP1 DCPS DENND5A DHRS3 DRC1 ECM1 EEF1AKMT1 EMP1 ENO3 ENPP1 EOMES ETFBKMT ETV4 F2RL2 FAH FGL2 FLT3LG FURIN GABARAPL1 GADD45B GALM GATA1 GBP4 GLIPR2 GPR65 GPR83 GPX4 GSTO1 GUCY1B1 HIPK2 HK2 HOPX HUWE1 HYCC2 ICOS IFITM3 IFNGR1 IGF1R IGF2R IKZF2 IKZF4 IL10 IL10RA IL13 IL18R1 IL1R2 IL2RA IL2RB IL33R IL3RA IL4R IRF4 IRF6 IRF8 ITGA6 ITGAE ITGAV ITIH5 KLF6 LCLAT1 LIF LRIG1 LRRC8C LTB MAFF MAP3K8 MAP6 MAPKAPK2 MUC1 MXD1 MYC MYO1C MYO1E NCOA3 NCS1 NDRG1 NFIL3 NFKBIZ NOP2 NRP1 NT5E ODC1 P2RX4 P4HA1 PDCD2L PENK PHLDA1 PHTF2 PIM1 PLAGL1 PLEC PLIN2 PLPP1 PLSCR1 PNP POU2F1 PRAF2 PRKCH PRNP PTCH1 PTGER2 PTH1R PTRH2 PUS1 RABGAP1L RGS16 RHOB RHOH RNH1 RORA RRAGD S100A1 SCN9A SELL SELP SERPINB6 SERPINC1 SH3BGRL2 SHE SLC1A5 SLC29A2 SLC2A3 SLC39A8 SMPDL3A SNX14 SNX9 SOCS1 SOCS2 SPP1 SPRED2 SPRY4 ST3GAL4 SWAP70 SYNGR2 SYT11 TGM2 TIAM1 TLR7 TNFRSF18 TNFRSF1B TNFRSF21 TNFRSF4 TNFRSF8 TNFRSF9 TNFSF10 TNFSF11 TRAF1 TTC39B TWSG1 UCK2 UMPS WLS XBP1
Column: Table6.XLSX-Sheet1-Unnamed_22
Caption: Click here for additional data file

Genes (87): A2M ACVR1B ACVRL1 BAK1 CBL CCL7 CCR1 CD14 CD36 CD38 CD44 CD9 CNTFR CRLF2 CSF1 CSF2 CSF2RA CSF2RB CSF3R CXCL1 CXCL10 CXCL11 CXCL13 CXCL3 CXCL9 DNTT EBI3 FAS GRB2 HAX1 HMOX1 IFNAR1 IFNGR1 IFNGR2 IL10RB IL12RB1 IL13RA1 IL15RA IL17RA IL17RB IL18R1 IL1B IL1R1 IL1R2 IL2RA IL2RG IL3RA IL4R IL6 IL6ST IL7 IL9R INHBE IRF1 IRF9 ITGA4 ITGB3 JUN LEPR LTB LTBR MAP3K8 MYD88 OSMR PDGFC PF4 PIK3R5 PIM1 PLA2G2A PTPN1 PTPN11 PTPN2 REG1A SOCS1 SOCS3 STAM2 STAT1 STAT2 STAT3 TGFB1 TLR2 TNF TNFRSF12A TNFRSF1A TNFRSF1B TNFRSF21 TYK2
Column: Table6.XLSX-Sheet1-Unnamed_23
Caption: Click here for additional data file

Genes (200): ABCA1 ABI1 ACVR1B ACVR2A ADGRE1 ADM ADORA2B ADRM1 AHR APLNR AQP9 ATP2A2 ATP2B1 ATP2C1 AXL BDKRB1 BEST1 BST2 BTG2 C3AR1 C5AR1 CALCRL CCL17 CCL2 CCL20 CCL22 CCL24 CCL5 CCL7 CCR7 CCRL2 CD14 CD40 CD48 CD55 CD69 CD70 CD82 CDKN1A CHST2 CLEC5A CMKLR1 CSF1 CSF3 CSF3R CX3CL1 CXCL10 CXCL11 CXCL6 CXCL8 CXCL9 CXCR6 CYBB DCBLD2 EBI3 EDN1 EIF2AK2 EMP3 EREG F3 FFAR2 FPR1 FZD5 GABBR1 GCH1 GNA15 GNAI3 GP1BA GPC3 GPR132 GPR183 HAS2 HBEGF HIF1A HPN HRH1 ICAM1 ICAM4 ICOSLG IFITM1 IFNAR1 IFNGR2 IL10 IL10RA IL12B IL15 IL15RA IL18 IL18R1 IL18RAP IL1A IL1B IL1R1 IL2RB IL4R IL6 IL7R INHBA IRAK2 IRF1 IRF7 ITGA5 ITGB3 ITGB8 KCNA3 KCNJ2 KCNMB2 KIF1B KLF6 LAMP3 LCK LCP2 LDLR LIF LPAR1 LTA LY6E LYN MARCO MEFV MEP1A MET MMP14 MSR1 MXD1 MYC NAMPT NDP NFKB1 NFKBIA NLRP3 NMI NMUR1 NOD2 NPFFR2 OLR1 OPRK1 OSM OSMR P2RX4 P2RX7 P2RY2 PCDH7 PDE4B PDPN PIK3R5 PLAUR PROK2 PSEN1 PTAFR PTGER2 PTGER4 PTGIR PTPRE PVR RAF1 RASGRP1 RELA RGS1 RGS16 RHOG RIPK2 RNF144B ROS1 RTP4 SCARF1 SCN1B SELE SELENOS SELL SEMA4D SERPINE1 SGMS2 SLAMF1 SLC11A2 SLC1A2 SLC28A2 SLC31A1 SLC31A2 SLC4A4 SLC7A1 SLC7A2 SPHK1 SRI STAB1 TACR1 TACR3 TAPBP TIMP1 TLR1 TLR2 TLR3 TNFAIP6 TNFRSF1B TNFRSF9 TNFSF10 TNFSF15 TNFSF9 TPBG VIP
Column: Table6.XLSX-Sheet1-Unnamed_24
Caption: Click here for additional data file

Paper: PMC9130860 (part 1 of 2)
